Paper: PMC8432812
Source: Rummagene, which extracts columns of genes from supplementary tables. Genes are given as human symbols even where the study used another organism, and not in the table's order.

Column: pone.0257084.s005.xlsx-Chi_Square_Results-Genes
Caption: Gene alteration spectrum between the subtype-1 and subtype-2 tumours of pancreatic cancer.(XLSX)  Click here for additional data file
Genes (14): FLT4, GNAS, SMAD4, RNF43, KRAS, LRP1B, TP53, TGFBR2, FAT3, RNF213, ARID1A, CSMD3, CDKN2A, MUC16

Column: pone.0257084.s003.xlsx-Up_and_Down_Regulated-UpInCluster1
Caption: levels of several proteins, including mTOR, E-Cadherin, and Raf-pS338, compared to the subtype-2 tumours (**S1 File**)  Differential expression results for proteins between subtype-1 and subtype-2 tumours of pancreatic cancer.(XLSX)  Click here for additional data file
Genes (55): AKT1, ERCC1, RPS6KB1, CDH1, BRAF, CASP9, SQSTM1, MSH2, PARP1, EEF2K, BRD4, RBM15, BIRC2, PXN, JAK2, SYK, CTNNA1, MAP2K1, RAB25, RPS6KA1, PRKCA, COG3, ATM, PDCD4, TSC2, DVL3, BECN1, RPS6, STAT5A, CHEK2, ARID1A, PTEN, XRCC5, BAP1, CTNNB1, ERBB2, ACACA, ERBB3, TUBA1B, EPPK1, ADAR, KDR, MTOR, IGFBP2, GAB2, GATA3, MAPK9, CLDN7, PIK3R1, CHEK1, TP53BP1, MSH6, EIF4G1, TSC1, INPP4B

Column: pone.0257084.s003.xlsx-Up_and_Down_Regulated-UpInCluster2
Genes (47): CDKN1B, SMAD3, COL6A1, FOXM1, CDH2, WWTR1, BCL2A1, GAPDH, YWHAZ, BAX, SERPINE1, ETS1, BID, NRG1, DPP4, RAD51, ESR1, IRS1, HSPA1A, BRCA2, PEA15, CASP7, XBP1, CCND1, PGR, ACVRL1, MS4A1, ABL1, PCNA, YWHAB, RAB11A, NRAS, FN1, ANXA1, MRE11, PRDX1, PECAM1, STMN1, EIF4E, SMAD4, CAV1, G6PD, YAP1, STK11, PREX1, ASNS, XRCC1
